Paper: PMC11896779
Source: Rummagene, which extracts columns of genes from supplementary tables. Genes are given as human symbols even where the study used another organism, and not in the table's order.

Column: BioProtoc-15-5-5230.nxml-Table_6-ISGs_targets
Genes (5): ACTB ISG15 ISG20 RSAD2 SHFL
